Paper: PMC10839533
Gene lists read by software from the paper's tables and supplementary files (Rummagene). Names were converted to human gene symbols, whatever the organism studied; row order is not kept.

Column: mmc1.docx-0-S27
Genes (14): PSMD1, RPS13, RPS15, RPS16, RPS17, RPS18, RPS19, RPS20, RPS21, RPS23, RPS24, RPS25, RPS26, RPS5
